Paper: PMC5355080
Source: Rummagene, which extracts columns of genes from supplementary tables. Genes are given as human symbols even where the study used another organism, and not in the table's order.

Column: oncotarget-08-13099-s014.xlsx-S13-Stage_Luminal-Table_13_Expression_levels_of_PHF_genes_associated_with_AJCC_tumor_stages_in_TCGA_Luminal_breast_cancer
Genes (98): AIRE ASH1L ASH2L ASXL1 ASXL2 ASXL3 BAZ1A BAZ1B BAZ2A BAZ2B BPTF BRD1 BRPF1 BRPF3 CHD3 CHD4 CHD5 CREBBP CXXC1 DIDO1 DPF1 DPF2 DPF3 EP300 FBXL19 G2E3 ING1 ING2 ING3 ING4 ING5 INTS12 JADE1 JADE2 JADE3 KAT6A KAT6B KDM2A KDM2B KDM4A KDM4C KDM5A KDM5B KDM5C KDM5D KDM7A KMT2A KMT2B KMT2C KMT2D KMT2E MLLT10 MLLT6 MTF2 NSD1 NSD2 NSD3 PHF1 PHF10 PHF11 PHF12 PHF13 PHF14 PHF19 PHF2 PHF20 PHF20L1 PHF21A PHF21B PHF23 PHF24 PHF3 PHF6 PHF7 PHF8 PHRF1 PYGO1 PYGO2 RAG2 RAI1 RSF1 SHPRH SP100 SP110 SP140 SP140L TAF3 TCF19 TCF20 TRIM24 TRIM28 TRIM33 TRIM66 UBR7 UHRF1 UHRF2 ZMYND11 ZMYND8

Column: oncotarget-08-13099-s010.xlsx-S9_mutation_in_PHD_domain-Table_9_Mutation_ratio_and_mutation_number_in_PHD_domain_of_PHF_genes_in_TCGA_breast_cancers
Genes (98): AIRE ASH1L ASH2L ASXL1 ASXL2 ASXL3 BAZ1A BAZ1B BAZ2A BAZ2B BPTF BRD1 BRPF1 BRPF3 CHD3 CHD4 CHD5 CREBBP CXXC1 DIDO1 DPF1 DPF2 DPF3 EP300 FBXL19 G2E3 ING1 ING2 ING3 ING4 ING5 INTS12 JADE1 JADE2 JADE3 KAT6A KAT6B KDM2A KDM2B KDM4A KDM4B KDM4C KDM5A KDM5B KDM5C KDM5D KDM7A KMT2A KMT2B KMT2C KMT2D KMT2E MLLT10 MLLT6 MTF2 NSD1 NSD2 NSD3 PHF1 PHF10 PHF11 PHF12 PHF13 PHF14 PHF19 PHF2 PHF20 PHF20L1 PHF21A PHF21B PHF23 PHF3 PHF6 PHF7 PHF8 PHRF1 PYGO1 PYGO2 RAG2 RAI1 RSF1 SHPRH SP100 SP110 SP140 SP140L TAF3 TCF19 TCF20 TRIM24 TRIM28 TRIM33 TRIM66 UBR7 UHRF1 UHRF2 ZMYND11 ZMYND8

Column: oncotarget-08-13099-s004.xlsx-S3-DNA-RNA_Cor-Table_3_Correlation_between_copy_number_and_mRNA_expression_of_PHFs_in_TCGA_breast_cancers; oncotarget-08-13099-s015.xlsx-S14-_Survival-Table_14_Summary_of_log-Rank_statistical_analysis_of_overall_survival_for_PHF_expression_in_TCGA_breast_cancer; oncotarget-08-13099-s002.xlsx-S1-Table_1_List_of_human_PHD_finger-containing_proteins; oncotarget-08-13099-s006.xlsx-S5-RNA_in_differ_types-Table_5_Expression_levels_of_PHF_genes_in_Normal-like_Luminal_A_Luminal_B_HER2_and_Basal_subtypes_of_TCGA_breast_cancers; oncotarget-08-13099-s006.xlsx-S5-RNA_in_differ_types-Unnamed_5; and 8 more
Genes (99): AIRE ASH1L ASH2L ASXL1 ASXL2 ASXL3 BAZ1A BAZ1B BAZ2A BAZ2B BPTF BRD1 BRPF1 BRPF3 CHD3 CHD4 CHD5 CREBBP CXXC1 DIDO1 DPF1 DPF2 DPF3 EP300 FBXL19 G2E3 ING1 ING2 ING3 ING4 ING5 INTS12 JADE1 JADE2 JADE3 KAT6A KAT6B KDM2A KDM2B KDM4A KDM4B KDM4C KDM5A KDM5B KDM5C KDM5D KDM7A KMT2A KMT2B KMT2C KMT2D KMT2E MLLT10 MLLT6 MTF2 NSD1 NSD2 NSD3 PHF1 PHF10 PHF11 PHF12 PHF13 PHF14 PHF19 PHF2 PHF20 PHF20L1 PHF21A PHF21B PHF23 PHF24 PHF3 PHF6 PHF7 PHF8 PHRF1 PYGO1 PYGO2 RAG2 RAI1 RSF1 SHPRH SP100 SP110 SP140 SP140L TAF3 TCF19 TCF20 TRIM24 TRIM28 TRIM33 TRIM66 UBR7 UHRF1 UHRF2 ZMYND11 ZMYND8

Column: oncotarget-08-13099-s008.xlsx-S7-PHF_Metabric_amp-del_region-Unnamed_1
Genes (11): ASH1L ING2 KAT6B KDM2A KDM5A KDM5B PHF11 PHF20L1 RNASE13 RSF1 ZMYND8

Column: oncotarget-08-13099.nxml--Gene
Caption: the current ChromoHub database, there are 99 PHFs in the human genome (Supplementary Figure S**1**)  Frequency (%) of genetic and transcriptional alterations of PHFs that are highly prevalent in TCGA breast cancersAmp/GainPYGO2KDM5BPHF20L1ASH1LCREBBPBPTFDIDO1PHF20ZMYND8FBXL19ASXL1ASXL2ASXL3CHD3CHD4CHD5KMT2AKMT2CKMT2DBAZ2BBRD1EP300PHF11PHF21BTCF20RAI1PHF23
Genes (27): ASH1L ASXL1 ASXL2 ASXL3 BAZ2B BPTF BRD1 CHD3 CHD4 CHD5 CREBBP DIDO1 EP300 FBXL19 KDM5B KMT2A KMT2C KMT2D PHF11 PHF20 PHF20L1 PHF21B PHF23 PYGO2 RAI1 TCF20 ZMYND8

Column: oncotarget-08-13099-s016.xlsx-TS15-Survivlal_in_Luminal-Table_15_Summary_of_log-rank_statistical_analysis_of_overall_survival_for_PHF_expression_in_Luminal_TCGA_breast_cancer
Genes (96): AIRE ASH1L ASH2L ASXL1 ASXL2 ASXL3 BAZ1A BAZ1B BAZ2A BAZ2B BPTF BRD1 BRPF1 BRPF3 CHD3 CHD4 CHD5 CREBBP CXXC1 DIDO1 DPF1 DPF2 DPF3 EP300 FBXL19 G2E3 ING1 ING2 ING3 ING4 ING5 INTS12 JADE1 JADE2 JADE3 KAT6A KAT6B KDM2A KDM2B KDM4A KDM4B KDM4C KDM5A KDM5B KDM5C KDM7A KMT2A KMT2C KMT2D KMT2E MLLT10 MLLT6 MTF2 NSD1 NSD2 NSD3 PHF1 PHF10 PHF11 PHF12 PHF13 PHF14 PHF19 PHF2 PHF20 PHF20L1 PHF21A PHF21B PHF23 PHF3 PHF6 PHF7 PHF8 PHRF1 PYGO1 PYGO2 RAG2 RAI1 RSF1 SHPRH SP100 SP110 SP140 SP140L TAF3 TCF19 TCF20 TRIM24 TRIM28 TRIM33 TRIM66 UBR7 UHRF1 UHRF2 ZMYND11 ZMYND8

Column: oncotarget-08-13099-s006.xlsx-S5-RNA_in_differ_types-Unnamed_15; oncotarget-08-13099-s005.xlsx-S4-DNA_copy_number_in_dif_types-Unnamed_21
Genes (100): AIRE ASH1L ASH2L ASXL1 ASXL2 ASXL3 BAZ1A BAZ1B BAZ2A BAZ2B BPTF BRD1 BRPF1 BRPF3 CHD3 CHD4 CHD5 CREBBP CXXC1 DIDO1 DPF1 DPF2 DPF3 EP300 ERBB2 FBXL19 G2E3 ING1 ING2 ING3 ING4 ING5 INTS12 JADE1 JADE2 JADE3 KAT6A KAT6B KDM2A KDM2B KDM4A KDM4B KDM4C KDM5A KDM5B KDM5C KDM5D KDM7A KMT2A KMT2B KMT2C KMT2D KMT2E MLLT10 MLLT6 MTF2 NSD1 NSD2 NSD3 PHF1 PHF10 PHF11 PHF12 PHF13 PHF14 PHF19 PHF2 PHF20 PHF20L1 PHF21A PHF21B PHF23 PHF24 PHF3 PHF6 PHF7 PHF8 PHRF1 PYGO1 PYGO2 RAG2 RAI1 RSF1 SHPRH SP100 SP110 SP140 SP140L TAF3 TCF19 TCF20 TRIM24 TRIM28 TRIM33 TRIM66 UBR7 UHRF1 UHRF2 ZMYND11 ZMYND8

Column: oncotarget-08-13099-s009.xlsx-S8-Normal-Tumor-Table_8_Mean_expression_levels_of_each_PHF_gene_between_tumor_and_non-tumor_breast_tissues_in_METABRIC_dataset
Genes (95): AIRE ASH1L ASH2L ASXL1 ASXL2 ASXL3 BAZ1A BAZ1B BAZ2A BAZ2B BPTF BRD1 BRPF1 BRPF3 CHD3 CHD4 CHD5 CREBBP CXXC1 DIDO1 DPF1 DPF2 DPF3 EP300 FBXL19 G2E3 ING1 ING2 ING3 ING4 ING5 INTS12 JADE1 JADE2 JADE3 KAT6A KAT6B KDM2B KDM4A KDM4B KDM4C KDM5A KDM5B KDM5C KDM5D KMT2A KMT2B KMT2C KMT2D KMT2E MLLT10 MLLT6 MTF2 NSD1 NSD2 NSD3 PHF1 PHF10 PHF11 PHF12 PHF13 PHF14 PHF19 PHF2 PHF20 PHF20L1 PHF21A PHF21B PHF23 PHF3 PHF6 PHF7 PHF8 PHRF1 PYGO1 PYGO2 RAG2 RAI1 RSF1 SHPRH SP100 SP110 SP140 SP140L TAF3 TCF19 TCF20 TRIM24 TRIM28 TRIM33 UBR7 UHRF1 UHRF2 ZMYND11 ZMYND8
